Paper: PMC3078643
Gene lists read by software from the paper's tables and supplementary files (Rummagene). Names were converted to human gene symbols, whatever the organism studied; row order is not kept.

Column: v1.xml-TABLE_II-Gene
Genes (15): ADAM17, ARF1, ARF3, ARFGEF2, ICAM1, IL1B, NOS1, NOS2, NOS3, NUCB2, SELE, SELP, TNF, TNFRSF1A, VCAM1
